Paper: PMC4158947
Source: Rummagene, which extracts columns of genes from supplementary tables. Genes are given as human symbols even where the study used another organism, and not in the table's order.

Column: v1.xml-Table_2-Gene
Genes (13): BDNF, CYP1A1, DRD2, DRD4, GABRB3, GRIN2B, MAOA, NEUROD6, OPRM1, PAX6, POMC, RUNX3, SLC12A5
